Source: Rummagene, which extracts columns of genes from supplementary tables. Genes are given as human symbols even where the study used another organism, and not in the table's order.

Genes (8): CLOCK, CRY1, CSF2, IFNG, IL10RA, POR, PTGER4, STAT1
Column: mbo003162863sd1.xls-Supp_data_S1A-Unnamed_1
Caption: cell-to-cell signaling, molecular transport, small molecule biochemistry, and cell death and survival processes (see **Dataset S1b**)  Summary of the mRNA transcriptional regulators and specific biological and conical pathways identified as part of IPA. This analysis was performed using microarray data comparing mRNA extracted from F2 Giftm1a/tm1a mice to mRNA extracted from wild-type mice (P < 0.05 with 0.8-log fold change). The mRNA was prepared from the livers and colons of F2 Giftm1a/tm1a and wild-type mice with or without a pathogen challenge. Download  Dataset S1, XLS file, 0.4 MB

Genes (9): ACOX1, GPD1, HNF4A, IFNG, RORA, RORC, SLC25A13, TRIM24, ZBTB20
Column: mbo003162863sd1.xls-Supp_data_S1A-Unnamed_6

Paper: PMC4916386
